Paper: PMC7261371
Source: Rummagene, which extracts columns of genes from supplementary tables. Genes are given as human symbols even where the study used another organism, and not in the table's order.

Column: v1.xml-Table_1-Gene
Genes (13): ADH1A, AKR7A2, ALPL, ARSA, CDA, COMT, FMO4, FOLH1, GGT1, GLYATL3, GSTM2, NQO2, SULT2A1
